Gene lists read by software from the paper's tables and supplementary files (Rummagene). Names were converted to human gene symbols, whatever the organism studied; row order is not kept.

Genes (24): NOP53 LIN54 TMEM60 RMC1 PRDM16 CBR3 CLCN6 SIM1 VGLL2 SH3YL1 CCND2 NRXN3 INPP5B CASZ1 PLEKHM2 PXN FAAP20 SPNS1 CTSS MC4R SRR BNC2 FBRSL1 NKAIN2
Column: 41525_2025_Article_515.nxml-Table_1-Unnamed_12

Genes (149): TBX5 CYTH1 GCOM1 IRF2BPL GMCL1 PXN SCMH1 CASQ2 SPNS1 BLID TNFSF12 CDK6 VPS37B XPO7 CASZ1 LIN54 DCAF4 TLE3 CCDC92 SPATS2L SIRT1 IL6R NOP53 FRMD4B ARHGAP10 ASAH1 RMC1 SOX5 KLHL3 MC4R CBR3 LYZ BNC2 SMIM8 GNB4 ZNF462 KCND3 FOCAD RUNX1 XXYLT1 EPHA3 LRMDA HP QSOX2 FBP1 HSPG2 RPS10 TRIM36 NKAIN2 ATXN1 NEO1 SLC27A6 RPL3L FDFT1 DEMA1 WDR1 SLC35F1 MEX3C CPEB4 ZEB2 FBRSL1 SPDYE5 PCCB SLCO4A1 GOPC FGF5 HAND2 NCF1 CDKN1A NKX2-5 PHLDA1 GJA5 THRB CAV1 CCND2 CFL2 PDCD4 MICU2 EFNA5 PTK2 IKZF3 SMAD7 MYOZ1 ERBB4 WIPF1 MICAL3 NR3C1 SSPN LRIG1 MANBA REEP3 ARNT2 VGLL2 CAMK2D FBXO32 PRIM1 ZFAT NTMT2 COG5 CALU SLIT3 MTSS1 KDM1B TAB2 DNM1L CAND2 NAV2 ESR2 PHLDB2 BMP2 MYH6 CEP68 FKBP7 MYO18B AOPEP BEND5 NEURL1 MBD5 NUCKS1 KCNJ2 DGKB IGF1R HSF2 KCNN2 HERC1 AKAP6 ABHD17C IMMT F10 NRXN3 SCN10A TMEM60 CREB5 SRR DNAAF5 SIM1 PSMB7 PPFIA4 MYOCD TUBA8 TXNDC12 ADAM15 PITX2 SH3YL1 KIF3C GYPC CRK WNT3 KCNH2
Column: 41525_2025_515_MOESM2_ESM.xlsx-ST9-Unnamed_9

Genes (137): AGT CASZ1 JAG1 LIPA FBF1 FBN2 DCAKD CRIP3 MAP3K7CL IL6R CBR4 NUDT5 OR8H1 MAP3K1 BMAL1 CSK CIB4 JCAD NELFCD CDH13 GGCX PLEKHG1 ZNF827 CDKN2A PLEKHM2 FIGN GUCY1A1 ZNFX1 ARVCF DDI1 HOXA9 DCAF16 PLG FAAP20 NRIP1 SPECC1L NSUN6 MCF2L PDE3A ANGPTL4 FES DGKZ SAYSD1 ARHGAP42 FGD5 INPP5B NLRC5 COL4A1 NOS3 SCARB1 PHACTR1 COG5 OASL TTLL6 ABCG8 POC1B SORT1 RSPO3 ENOSF1 TDRKH FAM177B SREBF1 USP36 NICN1 MAD2L1 CABCOCO1 PTPRJ ZNF589 SVEP1 CARF HDGFL1 IRS1 APOE ABHD2 CFDP1 TCF21 CMIP ABO CCDC71L FCHO1 ATIC UMPS FGF5 TPD52L2 ZEB2 MECOM STIM2 PHIP ARHGEF26 KLF3 VEGFA SH2B3 RRP1B LPL SIPA1 HHIPL1 SRR CEP63 SWAP70 NPR3 PRDM16 TTC32 FOXC1 BLK TGFB1 KCNJ11 TNNT3 TBX2 PKD2L1 CWF19L2 PECAM1 TRIB1 CLCN6 HAUS8 CTSH MRAS SHROOM3 SFXN2 PARP12 PCSK9 ARHGAP26 GOSR2 ZNF32 LDLR ZC3HC1 EDNRA MRPS6 TNS1 PLPP3 TWIST1 SMAD3 FABP2 ANXA11 RFT1 APOB ING1 CTSS
Column: 41525_2025_515_MOESM2_ESM.xlsx-ST10-Unnamed_9

Genes (63): ING1 HHIPL1 FGF5 INPP5B TBX5 HP IRAK1BP1 LIPA PLG GOSR2 SMIM8 SORT1 GORAB JCAD PARP12 MIA3 NTMT2 SH3PXD2A GNPDA2 CDKN1A HDGFL1 NOS3 IL6R KLHL3 TBC1D7 AKAP6 AOPEP SCARB1 LDLR NKX2-5 RNF144B CAV1 PITX2 UMPS TXNDC12 EDNRA GGCX FES TRIB1 MRPS6 SH2B3 MYOZ1 NBEAL1 FTO SMAD7 KLHDC10 BAG3 ABO CDKN2A SRR SWAP70 NPC1 MAP3K7CL ADAM15 CFDP1 USP36 ZEB2 SPATS2L OASL FBN2 SMAD3 CDH13 PLPP3
Column: 41525_2025_515_MOESM2_ESM.xlsx-ST11-Unnamed_9

Genes (177): NPIPB7 SRSF9 LAT NFATC2IP ALKAL2 MC4R SMG6 CD19 EIF3CL SCD5 PLA2G4C AKTIP TIGAR RBBP8 RNF217 POLE SGF29 AKAP3 SMYD4 SIM1 TPRX1 ANKRD29 EHD2 NOC4L APOBR COX6A1 PRKAB1 SEC31A CABP1 NPIPB11 CLN3 SRR HIC1 METTL16 RAD51AP1 IRX5 CCND2 HPSE HELQ ACP1 GOPC VGLL2 LAMA3 GSAP NAPA SULT1A4 INAFM1 PRPF8 PXMP2 SGSM2 ATXN2L RTN4RL1 BICRA NKAIN2 MEIS3 FGF23 CCDC92B SELENOW CCBE1 GOLGA3 DCBLD1 RMC1 BBC3 RNF10 SLC35D4 SH2B1 BNC2 UNC119B SULT1A1 MCHR2 CCDC9 PXN COPS4 FERRY3 SLC8A2 DYNLL1 RAB35 RBL2 ANKLE2 RPGRIP1L NDUFA9 CNTLN NPIPB8 FBRSL1 SBK1 BOLA2 CRACR2A ELSPBP1 PTPN12 SULT1A2 ACADS RAP1GAP2 GCN1 OASL RIOK3 TMEM18 RFX6 PAFAH1B1 CRK LRCOL1 NRXN3 DDX51 PGAM5 MNT CCDC146 NUPR1 NUS1 CLUH GALNT8 TSR1 SPNS1 DHX34 SULT2A1 RSBN1L NPC1 CABP5 PLAC8 BSPH1 CABLES1 RPLP0 SH3YL1 PHTF2 NOP53 FGF6 MLEC DYRK4 KCTD13 GALNT9 TMEM60 DPH1 IRX3 FTO GPRC6A KPTN ROS1 COQ5 COQ2 LIN54 P2RX2 ZNF605 NPIPB9 OVCA2 MSI1 SNTG2 CIT THAP9 CHFR ZNF541 CBR3 RUNX1 EIF3C MRPS18C PMAIP1 IL27 FAM162B TMEM150C TTC39C TUFM POP5 C5AR1 GATC ATP2A1 PARP11 RPA1 CABYR PLA2G1B CRX BICDL1 NPIPB6 SLX1B DSE TRIAP1 SERPINF1 C5AR2 SIRT4 ZNF26 RABEP2
Column: 41525_2025_515_MOESM2_ESM.xlsx-ST12-Unnamed_2

Genes (178): NKAIN2 PGAM5 ATXN2L PARP11 GALNT8 NOC4L PLAC8 ZNF605 C5AR2 GCN1 RIOK3 SLC35D4 ELSPBP1 CNTLN RMC1 COX6A1 KPTN LRCOL1 RFX6 ROS1 OVCA2 FGF23 ATP2A1 PAFAH1B1 COQ5 LAT NPIPB11 CD19 CRK NOP53 FTO ANKLE2 SMG6 NPIPB8 ANKRD29 SIM1 RSBN1L CBR3 RPA1 SLX1B TTC39C FAM162B RUNX1 ACP1 TSR1 SBK1 PRKAB1 MLEC MEIS3 CCDC9 UNC119B RAP1GAP2 BSPH1 MRPS18C BBC3 FERRY3 VGLL2 C5AR1 BNC2 POP5 LIN54 CIT MC4R RTN4RL1 CABP1 EIF3C SRR DCBLD1 MNT BICDL1 EHD2 CABYR SMYD4 CLUH COQ2 TUFM RBBP8 NAPA COPS4 TPRX1 DYNLL1 NUPR1 RABEP2 RNF217 SH2B1 RBL2 EIF3CL TMEM18 HELQ DYRK4 SLC8A2 NDUFA9 SERPINF1 HIC1 PMAIP1 ALKAL2 DHX34 RPLP0 SULT1A4 NPC1 SH3YL1 GALNT9 SULT1A1 LAMA3 RNF10 APOBR BOLA2 RAD51AP1 PHTF2 ZNF541 THAP9 GATC FBRSL1 SULT1A2 CCDC146 P2RX2 KCTD13 BOLA2-SMG1P6 GSAP PRPF8 AKTIP SPNS1 FGF6 PTPN12 AKAP3 SGF29 PXMP2 METTL16 IL27 BICRA IRX3 SGSM2 NRXN3 SELENOW IRX5 CCDC92B CCBE1 PXN DPH1 TMEM60 SULT2A1 TIGAR INAFM1 RPGRIP1L TMEM150C CABLES1 PLA2G4C GOPC SEC31A CCND2 ZNF26 DDX51 OASL RAB35 NPIPB9 NUS1 SIRT4 NPIPB7 POLE PLA2G1B CLN3 CRX SRSF9 HPSE SCD5 SNTG2 CHFR CABP5 DSE ACADS CRACR2A TRIAP1 NFATC2IP GOLGA3 MCHR2 NPIPB6 GPRC6A MSI1
Column: 41525_2025_515_MOESM2_ESM.xlsx-ST12-Unnamed_3

Genes (1118): AMBRA1 CXCR2 PNKD COMT MED28 PPDPF PINX1 IRS1 PRXL2B RTL10 COL7A1 RTN4RL1 BST2 JAG1 KRTAP5-1 CORT WNT8B KCNK5 TMBIM1 RBSN WDR6 SERPINF2 OR5M10 SLC39A12 SMCR8 ISG20 TRAPPC10 CTRC PSMD4 LPL ZNRD2 PROZ MAPK8IP1 CPN1 PLEKHG1 C1orf198 OR5I1 IGF2 FOSL1 MYNN GUCY1A2 COQ9 TOM1L2 PDE3A QDPR ARLN NMT1 CDC123 YRDC SEMA6C CIB4 RER1 FLII GAL3ST3 GJC1 SMYD4 ZBTB17 RPRML PHIP C16orf46 ZNF652 CD79B HOXB6 SCD DDB2 LRRC31 MASP2 CD320 MT1M PLEKHA7 CXCL11 MANEAL CCL25 CEP95 TTLL6 MORN1 CDC25A POU3F1 KY MECOM ADAMTSL4 HOXA9 CSH1 SFTPD C20orf204 CAMK1D HEXIM1 LRRC8E HOXA7 MARCHF2 OTOF CSH2 ZGPAT TRIM67 LAP3 TLR10 ATRIP CUL7 SHROOM3 HIPK2 UPF2 HOXB8 GNMT CDC27 OR5M3 MAP3K11 EXOC7 IYD RTEL1 MSL2 EHBP1L1 EPHA2 SPEN HOXA10 OR5D14 PEX14 BCAR1 CTSD ZNF318 MRPL2 QTMAN LCA5 TMEM94 KCNN1 GALK1 RPS28 ZNF831 PRAC1 MCF2L FAM89B OR5M9 CDCA8 ZEB2 RPA1 WDR59 ADAMTS10 CENPS-CORT MIIP ADCYAP1 GLYCTK CFDP1 HOXB4 DMAC2 RSPRY1 GNL2 OR8J3 CEACAM3 CAPN1 PKD2L1 OR4S1 OR4X1 CIMIP2C CCDC51 AP5B1 MRPS25 KDM7A TPRG1L DUSP8 PHACTR3 NCR3LG1 SNIP1 PLXNB1 PCID2 PIP5K1A ELMOD1 SLC6A6 FGF1 COL4A1 OR9G4 HADHB RSPO1 MINDY1 FAM184B TEN1 ZNF589 RRP1 CNPY3 STBD1 CDC42EP2 EDN3 NFE2L3 SAMD10 EDC3 ABI3 ITIH3 DUS4L-BCAP29 CGREF1 SLC26A6 SCARB2 SOWAHB MTHFD1L ART3 MAP2K7 COLGALT1 PRAC2 PREB GOLPH3L KIAA2013 SLC29A1 OR4C3 PLOD1 PLVAP FAM131C LMAN1L ANO8 ABCC8 CUL9 PGR ENOSF1 PEX10 UCKL1 B3GNT3 PCNX3 CELA2A DISP3 METTL16 OR5T1 MED9 OR5M8 ABHD1 PTK7 DGKZ SAP30BP HARBI1 IRAK1BP1 ERN1 CYP2A7 CYP2B6 TARS2 MCL1 KRTAP5-3 TMEM235 OR8K3 AGMAT NLRC5 B9D2 CCT8 SKAP2 NAMPT CASP9 IGF2BP1 KLF3 CYTH1 SEPTIN5 EMILIN1 C11orf68 RAB3A SNF8 HOXA6 ARL17A GPR22 CEACAM6 INTS10 KIF18B CRIP3 PPIF C1QTNF1 TTBK1 MEA1 DGCR6L CAMP RNF146 BRSK2 SGSM2 KCNK17 SLC22A7 RAB20 COPS3 HORMAD1 HOXA1 STIMATE-MUSTN1 CABCOCO1 GABARAPL2 ARHGAP1 MPI RLBP1 FBXO2 PTTG2 DCP1A POLA2 PRKCD OR8K1 FBN3 AAMP CLCNKA DDA1 SMARCC1 CCDC71L HOXB5 ACTRT2 CIART MT1G DCAKD NSUN6 F2 TMEM151B LTBP3 ATP11A CCDC188 TEX2 NAAA FBN2 MYLK4 SLC26A3 ARHGEF19 TBKBP1 CPNE2 ZNF558 MEIOC ADPRHL1 C1orf54 EXOSC10 NDUFA7 TSR1 AXL OR5F1 PRKCZ PTH PRR36 MAD2L1 GTPBP3 ASCL2 TRIM51 ACTR8 POLR1C HOXA2 CYP1A2 TUBB1 NDUFB8 HSPB7 CCDC158 WDR81 FZD2 GNB1L CEACAM4 CHRM4 POLG CASZ1 HIGD1B CHST6 USP36 DNMBP GNL3 MYT1 IFITM10 UBA5 AGPAT3 VPS13D MEGF6 DRC1 PHOSPHO1 PGD HEXIM2 WRNIP1 SYT8 RPS24 OR8I2 TAX1BP1 COG2 CYP11A1 PWP2 NR1H3 GNB1 ABCC10 MEAF6 HOXB3 SMIM5 ARFRP1 DPF2 TGFBR3L LIME1 PARP12 NUP160 RRP1B NUCB2 MYOD1 CCL17 SOX7 ZBTB46 CBLL1 CTXN1 OR5L1 TLCD2 ICAM2 USP53 SPATA32 CLDN5 TMEM91 MAT1A OR8K5 TXNDC8 HOXB7 ARHGEF16 FAR1 OR8H2 WNT3 TRIM47 CWF19L2 MYO15B PAX2 ANKRD10 CWF19L1 CLK3 PHB1 MFGE8 QRICH2 NUP54 AGBL2 TMEM170A CAPN11 DDX5 CEACAM7 APH1A TNFRSF8 SUB1 KCNC1 MFN2 PCMTD2 RNF157 TREX1 HAUS8 SCN4A KRTAP5-4 FAAP20 EEF1A2 NEK4 PLCD3 FAM187A SYVN1 PGBD5 PACSIN3 DDX27 TKT EFEMP2 BMAL1 OR8H3 SLC18A1 TNFRSF6B TMEM26 OR4A47 SLC35B2 USHBP1 MOB2 CPHXL NME6 SMG6 DNALI1 SRR MYO1F TYMS COL4A2 ELAVL1 HADHA FRMD8 SRARP SRPRB ACTRT3 DHX30 GAN ACOX1 DPH1 DUXB SF3A3 PPP2R5D ACTMAP LRRIQ4 LSP1 CACNA1D CCL22 UBE2Z ATP6V1B2 SETD9 FIGN RAI1 LAMB1 XPO5 BACH1 CALML6 ABHD16B COX5A DFFA PRPF3 CENPN TCF23 RIN1 FHL3 SOCS3 STMN3 PDXK PACS1 SF3B2 SLC5A5 KCNK16 OR4B1 CSGALNACT1 MT1A SNX32 UQCRHL CCDC194 INS-IGF2 PSME3IP1 OR8U1 PLEKHM1 SEMA7A KLHDC3 RSPO3 RYK FAM194C COLEC12 NAXD ITGB4 OR8U3 TSGA10IP CA14 ZNF512B TMEM52 PROSER2 B3GNT8 ARV1 CREB3L1 NELFCD TMA7 DRC3 GID4 GALR2 TH FBXW12 TNFRSF14 P4HTM DYDC1 MIER3 ECHDC1 ABHD8 MRPS21 ECHDC3 XKR6 BANF1 HIF1AN TXNRD2 SMURF2 KLRG2 TMEM82 SLC25A45 MLLT11 WRAP73 INSL3 REELD1 GOSR2 NWD1 OVCA2 SELENOK SH2D4B BNIPL ARFGEF2 GRTP1 OR5T2 ARHGAP27 UQCRC1 UCN2 ADGRF3 AIRIM DNAH8 HES5 LTN1 C9orf152 POLR3A ITIH4 EPHA10 ZNF408 TLR6 BCO1 NCKIPSD F10 CTXND2 CENPS EFCAB13 PECAM1 CSTB PAFAH1B1 GTPBP2 MAP3K7CL AMOTL2 MRPL34 CTSW GH1 ARVCF MPV17L2 NPPA ZNF414 SCAMP5 RHCG CCKAR TMEM254 PEX16 TSEN54 CUL4A OST4 H3-3B BCKDHA LRRC34 TERF2IP QRICH1 PBRM1 MUS81 ENGASE EVPL RANBP1 KANK3 ECM1 SERPINF1 CXCL9 ULK3 SLC27A1 MED26 SLC25A34 WNT9B OTOG KIF1B SNRPA LZTS1 FABP2 PRXL2A GP1BB BCAP29 CDC42SE1 NR3C1 RPL18A TNNI2 NXNL1 TXN ANAPC13 FNBP4 C1QL1 HOXB9 ERLIN1 ANGPTL7 MIEF2 WBP2 RECQL5 CCDC27 AEN C1orf122 STIMATE DUS4L FAM47E-STBD1 GNGT2 UBL7 RAB11B DYDC2 PANK4 PALLD PTPRJ MBD3L1 CAPN9 UNC13D DLD CHRNA4 MDK FBLIM1 CHST5 CTSZ F7 OR5D18 MT1H POLG2 ACTL9 TOP3A HOXB13 CHUK CENPA CCDC124 ZNF74 F2RL3 KCNJ11 TGFB1 BTBD10 CTSK SIK1 POLH CASKIN2 CYP2A13 IFI30 LYSMD1 MT1B TPD52L2 DCAF16 GLT8D1 OPRL1 C1orf56 ATMIN DDI2 ACAN LLGL1 ADAM11 PPCDC PIK3R2 FOXJ1 EFTUD2 ANXA9 GLP1R MYO15A HOXA5 RAB6B NUDT5 B4GALNT2 UTP11 SLCO2A1 PRPF6 SMAD1 MT1F NSF TNFRSF1B CYP1A1 SRM SIN3B DGCR8 TMEM38A JAK3 LRRC73 CEACAM5 IL12RB1 NUP93 CST6 GIP C11orf21 OVOL1 OTUD4 OR9G1 MADD NPBWR2 TTK KARS1 OCEL1 ATG13 SVEP1 SEC61A2 OR5J2 GCSH PFKFB4 TBC1D19 RRP36 KCNK7 PREX1 TMOD4 SLC12A3 EXOSC5 DPYSL5 CERS2 STIM2 MAP3K1 MVB12A PGS1 LKAAEAR1 ANKRD55 LSM6 MRPL38 ZFP1 PRSS55 CBR4 HNRNPUL1 FREY1 MNT OR10AG1 HERPUD1 RUFY4 EVX1 ARID3B NFILZ SPHK1 ERLN SPCS1 OR5M11 SFMBT1 OR5W2 SLC26A4 CCDC43 GRIP2 ZMIZ1 DFFB CALCOCO2 MAD2L2 ZDHHC8 TMEM231 BIRC5 MRPL14 CEP104 ZFR SLC37A3 PRR29 CSE1L CELA2B CLCNKB STAU1 TSPAN14 OR5L2 YES1 SLC2A4RG MMEL1 SPDYC BLK MKRN1 CEP295NL TARDBP FAM167A BLOC1S2 INS PSD3 PLCG2 FBXO44 GRIK1 HELZ2 ALKBH5 TBCC HOXB2 CYP2A6 LARGE2 OR4C5 FMNL1 CETN1 FCHO1 CDK3 SHISA5 OR8H1 UNK ARL2BP MT1X KHK SLC12A2 CTRB2 CPLX3 ARHGAP42 USE1 CIAPIN1 C4orf51 FBXO6 TMEM63B MYMX MAST3 TBC1D1 PIK3C2A CERS4 LRRC37A PTK6 ITIH1 PEMT MRPL23 NR2C2 TTC13 ALKBH8 COG5 YIPF3 CFAP74 FNDC11 ZNRF1 LRRC47 MUSTN1 ZACN DCUN1D2 UBALD2 NPPB SCAMP2 SCARF2 NT5M MYBPC3 DRAXIN BBS2 HIC1 LDHD DNAH17 TANGO2 MYL4 LRRC37A2 PRSS51 TMEM89 FAM89A TBX1 SLC35G5 RSPH9 RGS19 SMIM1 SPINK8 NADK UNC13A GMDS HBP1 ARID5B AGTRAP CPAMD8 DRG2 PGLS SRP68 RFT1 SRF FAM47E SLC27A6 TNNT3 ACP2 LLGL2 MYOZ2 ANGPTL4 PRR33 OR5AR1 CYP2S1 ABCC2 FANCI C1orf167 CMC2 RELA SETDB1 SEC31B ARL5B CAPN7 SEPTIN11 HAPLN3 MRPS18A SMARCD2 SNAPC2 ANXA11 MILR1 TCEA2 RPRD2 MUSK TIGD3 MAD2L1BP DDX60 NRIP1 HEMK2 PDE5A DLK2 OR5M1 CMIP CANT1 RASD1 CCDC97 SH3BP5 MAP3K14 OR8J1 VPS72 CYP2F1 STAB1 DBF4B PLAC9 GNAS RWDD2B RP1L1 DET1 PRKAR2B MSRA RTN4R HNRNPM TIMM44 PRMT2IP KAT5 ATP5MC1 C1QTNF4 FGD5 USP16 MMAA GOLGA6C C1orf174 CCDC174 RPS13 DNAAF19 OR5AS1 RBM38 ARHGEF7 HOXA11 NT5DC2 DDX60L FOXC1 DNAJC16 SRMS ABHD2 LCORL CLRN2 FOXQ1 CXCL10 ERICH4 GABRD KCNQ2 ARL17B PIK3CG MYO9B CACNB2 PRPSAP1 H2BC12L ITGB3 GPBAR1 MAP1S LGALS3BP HMHB1 FAM219B EIF1AD KLC4 PRAM1 PRDM16 ARPC2 RNASEH2C ENSA CRY2 AGBL5 LAMP1 CX3CL1 ARHGAP26 TLR1 DNPH1 TIMP2 TJAP1 TUBGCP3 SLC35F6 MT3 HSF2BP NGFR HMGN3 HOXA4 TRIM65 PRUNE1 GATD3 PLEKHM2 PRR30 ZC3H12A ANKLE1 ATPAF2 CEACAM21 CIROZ OR2Z1 PEX6 ATP5F1E OR5D16 NPR3 ARNT ADAT1 MTF1 SAYSD1 DHTKD1 KRTAP5-6 TBXAS1 ACBD4 PLCH2 CLUL1 DRAP1 DNAJC5 HSP90AB1 TSPAN32 PLLP RASSF10 SIPA1 BABAM1 ZNFX1 MT4 FHAD1 CXCR1 CSHL1 CEP63 PHF21A SART1 VEGFA FIBP ARRDC2 HOXA3 ZMYND8 RAB19 MTHFR C8orf74 OR5T3 AGT CTRB1 MAP4 EFHD2 FOXF2 CETP TMEM214 HOXA13 NPHP3 CARS2 INPP5B KCNK3 GLO1 HIBADH CLCN6 ING1 TMEM221 SCYL1 KRTAP5-5 NFKBIE CTSS KRTAP5-2 FBF1 MAPRE3 SMIM7 GMEB2 PRELID3B GFAP ACAD11 NR2F6 OR5AP2 NCAPG NIBAN3 RPP25 SKI MT2A SOX18 TIPE2 GH2 USH1C ZNF827 MT1E CFL1 SELENOI SREBF1 CSK OR4X2 TP73 GABPB2 CATSPER1 CCDC85B TRMT2A TNS1
Column: 41525_2025_515_MOESM2_ESM.xlsx-ST13-Unnamed_2

Genes (1120): BBS2 HOXA7 CORT MT1H GATD3 SCN4A SRF CLK3 TMEM89 HARBI1 HMHB1 OR5AS1 TANGO2 INTS10 MYO15A DNAAF19 BIRC5 PRAM1 CSHL1 TSPAN14 OVOL1 LDHD F7 SMURF2 PGBD5 RBSN DDA1 IFI30 MRPL23 MMEL1 CEP95 TTBK1 FBN3 SLC12A3 ANAPC13 LRRC34 FAM89B TBX1 LAMP1 LRRC37A GJC1 ZNF589 GH1 RAB20 FNBP4 TRMT2A TXN SPHK1 KAT5 SLC22A7 QRICH1 LAMB1 TIGD3 PSME3IP1 GALK1 PTH NPBWR2 MINDY1 MYT1 F2 FOXF2 ERLIN1 TMEM221 USP53 PREB FBXO44 ZMYND8 IFITM10 EFTUD2 KRTAP5-4 UNC13D INS ADGRF3 SKI PPIF MYL4 OR8H1 TCF23 LCORL C11orf68 C1QL1 ARHGAP1 YRDC ING1 RER1 FHL3 CYP11A1 CLCNKA DNALI1 SCAMP5 SLC25A34 PLXNB1 TMEM231 CENPA LGALS3BP CPNE2 GRTP1 PIK3C2A SAMD10 CAPN7 SEPTIN11 POLG LZTS1 MAST3 NGFR DUXB TNNI2 ELMOD1 ERN1 PDE3A SMYD4 STAB1 MAD2L1BP KRTAP5-5 DRAP1 CGREF1 QDPR KY AMOTL2 CSGALNACT1 MSRA ZMIZ1 CD320 HIBADH PHB1 ABHD2 PANK4 ITGB3 MCF2L TRAPPC10 APH1A CANT1 OR4B1 SOX18 RUFY4 ENGASE CCL22 AP5B1 ATP6V1B2 HIC1 C9orf152 TMBIM1 TMEM170A MFGE8 NPPA OCEL1 OR5F1 ATG13 MAD2L1 DDI2 FZD2 ASCL2 OR5T3 PROZ PROSER2 MT3 ANGPTL4 COG5 PHIP KCNK7 CIMIP2C METTL16 MRPS21 MRPL2 LYSMD1 GNL3 RRP1 CEACAM7 MFN2 CYTH1 COL4A2 DUS4L RANBP1 SH3BP5 HOXB3 CCDC43 MPV17L2 SAP30BP MCL1 RTN4R HOXB6 VPS72 SCD C20orf204 SEMA6C OR4X1 SPEN CENPS-CORT STIMATE-MUSTN1 COQ9 FAM219B CASP9 CELA2A CCDC51 FBF1 TBKBP1 HOXB4 OR5M8 WRAP73 B4GALNT2 DMAC2 UQCRHL YES1 CARS2 ABCC10 CRY2 OR5M11 GFAP HSPB7 DET1 GUCY1A2 HNRNPUL1 ITIH1 MT1A GOLPH3L UBA5 ARV1 PFKFB4 CYP2B6 HOXB7 PCMTD2 MEAF6 PIP5K1A CENPS ATRIP PRMT2IP RPP25 RPS28 TJAP1 MUS81 SMAD1 KLF3 ZACN PRUNE1 CBLL1 ADAT1 MUSK PRAC1 CXCL9 OR5D16 NPEPL1 GP1BB SNF8 ARHGAP42 KRTAP5-2 RBM38 OR8U1 ULK3 SELENOK FOXQ1 CYP2A6 MTHFD1L RPS13 CTXND2 DHX30 ECHDC1 IYD TMEM82 KCNK16 CYP2A13 DRAXIN ARHGAP26 MNT FAM131C PTK7 TSEN54 ZNF414 TMEM26 VPS13D FREY1 FLII AXL TGFBR3L PHF21A TMEM235 CCDC124 NAAA CLCNKB CMC2 TP73 MRPL14 PLEKHG1 MED26 ABCC8 MYO9B CEACAM6 GNB1L FBXO6 HAPLN3 DLD HBP1 LCA5 RELA AAMP ZNF408 OVCA2 RAI1 XPO5 CLRN2 SLC39A12 COLGALT1 LRRC37A2 CCL25 EVX1 KCNC1 PGLS ZNF831 HNRNPM CEP295NL TKT COL4A1 UBE2Z USE1 ANO8 CALML6 PRXL2A CIB4 SRARP CACNA1D ARL17A USP16 PTPRJ ISG20 SPINK8 SCNM1 NDUFA7 MT1M C1orf167 CCDC174 CHUK CDK3 DDX60L CABCOCO1 CLCN6 SMARCC1 FHAD1 TNNT3 OR8J1 EFHD2 KRTAP5-1 GNMT GABPB2 PIK3CG PRR33 PINX1 GH2 SOWAHB CIART FABP2 MECOM FAM47E-STBD1 TBC1D19 CHRM4 LARGE2 PALLD ACAD11 ZFR B3GNT3 HEXIM2 ARL17B CCKAR ATPAF2 CSK TMOD4 EEF1A2 PRDM16 ENSA SETD9 TPRG1L TRIM67 CIAPIN1 JAK3 VEGFA DNAJC5 RIN1 CUL7 IGF2 EIF1AD HORMAD1 OR5D18 MYOZ2 MIIP ARLN HOXB5 TNFRSF8 CPLX3 OR5M1 GNB1 HELZ2 MILR1 PLCH2 ZBTB46 ACTL9 CXCL11 COMT OR5M9 KDM7A DNAH17 UBL7 PLEKHM2 CUL4A RPRD2 GMEB2 MRPL34 DGKZ DNPH1 SAYSD1 TEX2 OR8H2 SRMS CXCL10 ADPRHL1 TMEM94 ABCC2 MT1B NIBAN3 SYVN1 OST4 SLC29A1 MMAA AGMAT PRSS55 SGSM2 NWD1 LMAN1L MAP3K14 PRSS51 CDC25A OR9G4 FAR1 NCKIPSD KCNK3 TERF2IP MORN1 HOXA9 TNFRSF1B DNAJC16 GAL3ST3 KLHDC3 HOXA2 RSPO1 MT1G CHRNA4 TNFRSF6B RRP36 CYP2A7 OR2Z1 GNGT2 MVB12A PRPF3 FOXC1 FBLIM1 CSH1 CETP FGF1 TIMM44 CERS4 GOSR2 SRP68 MLLT11 COX5A ARID3B ABHD16B ZNF558 PEX6 SLC5A5 GALR2 ARHGEF19 USHBP1 CAPN11 ARFGEF2 UPF2 SFMBT1 MAP2K7 PEX16 ADAM11 ZNF74 SHROOM3 BRSK2 PRR30 NXNL1 MT1F SMIM1 OR8J3 GTPBP2 NAXD RASD1 MT1X FAAP20 LTBP3 NLRC5 CUL9 DISP3 ATP5MC1 PGD TIMP2 ANXA11 NFILZ HOXA1 GABRD SERPINF1 USP36 DPH1 ZNFX1 C1QTNF4 WDR6 CNPY3 RHCG ADAMTS10 RECQL5 CLDN5 LRRC8E MADD DFFA OR5AP2 ACBD4 HOXA13 MDK BCAR1 SUB1 FANCI OR5L1 TPD52L2 AGPAT3 MUSTN1 RPRML TMEM91 BTBD10 BCO1 TLR6 CTXN1 SLC18A1 SIN3B LRRC47 CPN1 ACTMAP KHK ZC3H12A PHACTR3 ITIH4 CALCOCO2 KANK3 MIER3 GIP EFEMP2 ANKLE1 CIROZ STIMATE ECM1 SCYL1 GMDS ARL5B FNDC11 OR8I2 LKAAEAR1 HOXA3 OR8U3 MPI OR9G1 TARS2 SLC25A45 UBALD2 MAD2L2 P4HTM NFE2L3 ZFP1 SIK1 MOB2 RSPO3 JAG1 ACTRT2 PAFAH1B1 ARHGEF16 CEACAM5 TYMS SMG6 BCAP29 OR5W2 ELAVL1 NT5DC2 IRAK1BP1 RPL18A DUSP8 ARHGEF7 HIF1AN PLEKHM1 MYOD1 NADK CTSD C1QTNF1 NPHP3 FIGN HIPK2 CYP1A2 WDR81 MIEF2 EXOC7 PKD2L1 ATP5F1E ARNT TMEM52 TUBGCP3 OR5M3 SART1 EDC3 POLA2 ITIH3 CBR4 WRNIP1 MTHFR NME6 SCARB2 IGF2BP1 IL12RB1 FAM184B MARCHF2 MANEAL CDC123 NR2F6 PRR29 PDE5A TSPAN32 TMEM254 CCDC97 UCKL1 PRAC2 FAM47E BANF1 FOSL1 ALKBH5 NELFCD SF3B2 PSMD4 TMEM214 GID4 ATP11A PDXK CDCA8 PTK6 ABHD8 MEA1 COG2 INS-IGF2 MAP4 NUP93 BMAL1 PSD3 HOXA11 RAB19 HAUS8 RTN4RL1 POLH MAP3K1 ATMIN SPCS1 SH2D4B TREX1 GLT8D1 CREB3L1 HOXA5 MYMX HADHB OR8H3 CDC42EP2 B9D2 CLUL1 RRP1B MYO1F CCDC194 DDB2 XKR6 SLC35G5 CTRB2 BACH1 CSTB QRICH2 C8orf74 SELENOI PRXL2B TNS1 WNT9B EFCAB13 REELD1 AGBL2 WNT8B SEC61A2 MED9 CA14 NEK4 BLOC1S2 DGCR6L NUP54 INSL3 SMCR8 DHTKD1 GAN F2RL3 EDN3 MAPRE3 ALKBH8 MEIOC ICAM2 FGD5 TNFRSF14 LLGL1 PTTG2 TRIM65 TMA7 ACOX1 SERPINF2 TH LPL MT1E RSPH9 AEN LSP1 CCDC27 AGT FCHO1 PAX2 ZNF318 SLC2A4RG CD79B FRMD8 SNAPC2 GNL2 TMEM38A POLR1C OR5T1 CTSK CCL17 MASP2 CX3CL1 PEMT ZNF512B ZNRD2 STIM2 FAM187A MKRN1 LRRC31 ECHDC3 MAP3K7CL NUP160 FMNL1 PEX14 CAPN9 PRPF6 QTMAN PGR OR4C5 HOXB9 CSE1L TEN1 DRG2 FBN2 PIK3R2 STAU1 SRPRB PLCG2 DBF4B C1orf198 CASKIN2 PWP2 PRKAR2B OTUD4 TCEA2 DUS4L-BCAP29 KLRG2 HOXA10 DDX60 CEACAM21 GLP1R TSGA10IP ZBTB17 OR5I1 SHISA5 ANGPTL7 CST6 MYO15B CHST6 OR10AG1 DDX5 C4orf51 FBXO2 POLG2 TLR10 SLC35B2 NSF FIBP COL7A1 CSH2 ARVCF CWF19L2 NT5M NCAPG HEMK2 MAP1S GNAS PLLP HOXB2 HES5 UTP11 RPS24 PCID2 CFDP1 ARL2BP CEP104 ZNF652 C1orf174 LAP3 CYP1A1 HEXIM1 ACTR8 BNIPL RTEL1 DYDC1 HOXB13 B3GNT8 SLC27A6 PGS1 USH1C GLYCTK SOX7 CERS2 TBC1D1 PLVAP RLBP1 WNT3 NUDT5 PLAC9 EXOSC10 CACNB2 FOXJ1 DCP1A C1orf54 TBXAS1 HERPUD1 C1orf122 FBXW12 RWDD2B OR5M10 OTOF NUCB2 PNKD KIF18B FAM167A SLCO2A1 CEP63 MYBPC3 MEGF6 SLC35F6 PLCD3 CFAP74 NSUN6 KCNK17 MRPS25 KCNN1 WBP2 SLC26A6 ERICH4 UNK RYK PLOD1 DPF2 CATSPER1 MYLK4 CHST5 TRIM47 TUBB1 CTRB1 DGCR8 UQCRC1 PECAM1 NFKBIE FAM194C SNRPA KRTAP5-3 SRR PBRM1 EVPL CCDC71L SLC37A3 KRTAP5-6 NR2C2 PCNX3 STMN3 ART3 CEACAM3 WDR59 ZNF827 CCT8 GLO1 TOM1L2 MAT1A NRIP1 OR4X2 PREX1 HSP90AB1 KCNQ2 TMEM63B SEMA7A PRKCD ZNRF1 ARFRP1 PACS1 RSPRY1 CAPN1 RAB11B TOP3A ENOSF1 NMT1 ARID5B RNF146 LTN1 RP1L1 HADHA ERLN TLCD2 ARPC2 OR4S1 NAMPT DNMBP DCUN1D2 CTSW EHBP1L1 GRIP2 TTK SEPTIN5 CMIP STBD1 POLR3A KIF1B RGS19 ABI3 MRPS18A HMGN3 ZDHHC8 C16orf46 CCDC158 CCDC85B OR4C3 GPBAR1 OR5J2 NPPB TXNDC8 CAMP TTC13 SMIM7 CTSS PRKCZ CENPN DFFB SOCS3 CRIP3 SLC26A4 TSR1 OR8K5 PLEKHA7 C1orf56 OPRL1 NPR3 LRRC73 ADCYAP1 MTF1 MAP3K11 SKAP2 ACAN BABAM1 EPHA2 MED28 PHOSPHO1 SLC27A1 SCAMP2 TTLL6 SNX32 ABHD1 GTPBP3 DNAH8 FAM89A PRPSAP1 TBCC AGTRAP EXOSC5 MT4 CFL1 CCDC188 CPAMD8 SLC6A6 SVEP1 BLK AIRIM SMIM5 OR5AR1 BCKDHA ACTRT3 TGFB1 EMILIN1 DRC1 ANKRD10 ZEB2 GCSH RTL10 PRELID3B HOXA4 DLK2 NR3C1 CTSZ ARRDC2 NR1H3 DDX27 DCAF16 TRIM51 CTRC GPR22 ANKRD55 GABARAPL2 SLC12A2 CETN1 KCNK5 SPATA32 CDC27 ADAMTSL4 CXCR2 PEX10 SRM ANXA9 OR8K3 GRIK1 HOXA6 HSF2BP SLC26A3 TARDBP CASZ1 POU3F1 C11orf21 H3-3B BST2 CPHXL AGBL5 HOXB8 OR5L2 CEACAM4 MYNN SMARCD2 H2BC12L OR5T2 UNC13A RNASEH2C TXNRD2 CWF19L1 SREBF1 RPA1 CAMK1D SFTPD CYP2F1 ACP2 CELA2B RNF157 SYT8 TAX1BP1 HIGD1B DYDC2 OR8K1 PARP12 SF3A3 PPDPF OR5D14 RASSF10 LSM6 PPP2R5D PACSIN3 CYP2S1 KLC4 KARS1 ZGPAT NCR3LG1 MT2A SETDB1 MBD3L1 SIPA1 ITGB4 KCNJ11 F10 SCARF2 PRR36 DCAKD UCN2 TMEM151B COLEC12 GOLGA6C OTOG SPDYC OR4A47 DPYSL5 NDUFB8 CDC42SE1 CXCR1 RAB3A AMBRA1 RFT1 LRRIQ4 EPHA10 LLGL2 COPS3 MRPL38 ARHGAP27 RAB6B MSL2 SNIP1 TLR1 TIPE2 INPP5B MAPK8IP1 PPCDC DRC3 IRS1 SEC31B LIME1 YIPF3 KIAA2013
Column: 41525_2025_515_MOESM2_ESM.xlsx-ST13-Unnamed_3

Genes (520): KLRG2 EVL MBOAT1 COQ5 WEE1 SLC5A3 WNT3 C1QTNF1 SHC1 SLC12A8 NUP210L SV2B CALHM3 MAP3K7CL DCST2 C21orf140 RNF34 AOX1 TSPAN33 TMEM209 GORAB CYTH1 MAP2K5 ING1 BNIP1 CTRB1 GOSR2 CYP46A1 CCDC85C NOS3 WDR86 NCOR2 EFNA1 TMED1 HP TTC39C ICA1L ZNF774 IFIT2 KIFAP3 SNX14 UNC45A NUB1 RPL17-C18orf32 CGA EPS15 NTMT2 CAMKK2 C12orf43 CPA1 TMUB1 GGCX IFIT5 RPS27 CTRB2 DNALI1 PRKAA2 CABLES1 GUF1 REPIN1 ZC3HC1 SYT11 P2RX4 GNL2 ECSIT TYW5 FTCDNL1 RAB13 SPC24 IPO7 BROX SH3PXD2A UMPS MET PHACTR1 KCNH2 LTAP1 FHL3 CAV1 PANK1 NRF1 PTCD3 C15orf61 GIMAP1-GIMAP5 RCCD1 BZW1 TAF1A RPL26L1 PAFAH1B1 SF3A3 ARHGAP10 PHIP FYB2 ADAT1 CPA2 SCARB1 TMEM205 WDR59 MIA3 DUSP1 GIMAP2 DENND4B SWSAP1 MROH9 TRIB1 TFEC SHE KRTCAP2 KIF20B SERPINF1 DOCK6 NOP58 TDRD10 CLK2 CARF TMEM235 EFCAB13 NSMCE2 AOC1 RNF181 ASB10 UNC119B LRRC37A2 TMEM176B MEAF6 RUSC1 ELAVL3 GDPGP1 FASTK SMARCD3 NAXD HIPK2 CDK5 COL17A1 LIPM DNAH17 DEK PGS1 JCAD ZEB2 DAP3 CREB3L4 RNF10 CANT1 TMEM176A H2BK1 TES CDCA8 C8A SLC50A1 IRAK1BP1 INPP5B NSF FURIN ITGB3 NHLRC1 NPAS3 MAIP1 HAX1 SSMEM1 HTR1E CLIC6 PKLR PLPPR2 PRMT9 P2RX7 RPA1 ABCF2-H2BK1 ZNF148 FDPS ARHGEF7 IL6R DPM3 FES ZNRF1 FBP2 OVCA2 LGALS3BP FBP1 SQLE S1PR5 ADAR PMVK GBX1 FGF18 RWDD2B AKAP6 CEP295NL RAB20 CALHM2 GIMAP6 ANKRD29 PBXIP1 SYCE1L AIDA CABP1 NBEAL1 DENND5A SIRT5 KANK2 ANKRD22 UTP11 CPA5 TSR1 MYL4 ABI2 SBF2 TIMP2 TMEM132B CAPZA2 MLEC TBX3 CLK1 CREBRF EML1 C1orf185 PRKCSH GIMAP5 COL4A2 ABCF2 RCAN1 ZFHX3 DUXB GJB7 CHST6 USP16 C8B TLCD2 OSBPL11 IFIT1B LIPA NT5C2 SLC4A2 LDLR SLC71A2 PRDM8 PDCD11 RGL3 KARS1 C2orf69 CH25H CFAP299 TMEM150A C19orf38 ZNF169 CDH13 GABARAPL2 SMG6 TMEM41B SFTPB SLC39A1 IQGAP1 SVIL PARP12 ILF3 ICAM1 SLC35A1 KDM7A ATP8B2 RETSAT GRIK1 EPOR ZFP1 SELE CLEC2L ASIC3 KCNE2 ADAM15 ACP5 HDGFL1 CHPF2 CPHXL CTIF GIMAP1 NUP153 KCNE1 WDR81 STN1 MKRN1 WASHC5 ZNF627 GNLY ABCB8 TMEM170A TMEM184C CRYGN OASL FMO3 SLC27A6 KCTD18 IRAG1 ZNF143 ANAPC5 QTRT1 UBC ACADS AKIP1 RTN4RL1 CALHM1 MEST CFAP141 LDHD ODAD3 SMAD6 MTX1 TBX5 TRIM46 CYP20A1 POU3F1 PLPP3 UBE2Q1 ATG9B PRRX1 RIOK3 OSBPL9 FGF5 CCDC159 C6orf163 BLM CCT8 BCAR1 SGSM2 EPHA10 RBM19 LIPN SMIM11 VAMP8 STC2 AACS EDNRA BCL11B AKIRIN2 CDKN2C RAB3D TBKBP1 LTN1 HDDC3 CCNK POLR1A TERF2IP BMPR2 ARHGAP5 TPMT CNN1 TAF5 DPH1 TSPAN16 HEG1 AIRIM GNPDA2 SPPL3 SWAP70 GBA1 ATP5MK LAMA3 CARM1 POP5 ELMOD3 SCAMP3 FAM117B LENEP NGRN BOD1 PRL IFIT3 MAT2A NUTM2F DNM2 CHRNB2 SMARCA4 CPA4 RPRML SLC16A12 AQP10 KIF13A SH3PXD2B C18orf32 GIMAP8 AOPEP HMGN3 MTF1 SMIM34 CEP41 ZC3H12A SMIM8 MRPS6 ATOH8 NKX2-5 SLK ZNF653 ZNF292 ARL17A ITGB5 ERGIC1 ADM INA LRRC37A SETD3 SGO2 UBE2H HNF1A BRI3BP SLC37A3 ANTXR2 EFNA4 TBXAS1 SNIP1 ACTA2 MAN2A2 ATP6V0E1 CRTC3 CDC27 ZBTB7B COL4A1 BIRC5 ST3GAL5 USP39 PYGO2 NPC1 KCNN3 SPATS2L CRTC2 RAB19 SH2D6 RARS2 WDR12 TCF7L1 ENGASE MANEAL GIMAP4 TIMM29 MNT PCGF6 C2orf68 RSPO1 SMAD7 STAMBPL1 SCYL3 EFNA3 MAP3K8 NEURL1B MON1B TXNDC12 FBN2 SLC35D4 TTC39A CHST5 TMEM231 THBS3 CARS2 SMYD4 HCN3 SOCS3 SMAD3 METTL18 HHIPL1 CFAP206 SLC12A2 ANKRD10 FLAD1 METTL16 ST7 DYM KLHDC10 CFDP1 QTMAN ATP5PO BORCS7 MTPAP YRDC UBAP2L SELL CAV2 NEURL1 RMC1 YIPF2 RPEL1 DISP1 VAMP5 PRC1 SLC44A2 RNF144B ENTREP3 CKS1B MUC13 DHX37 ORC3 SRR ZNF775 FAM177B VPS33B BACH1 IQCH USP36 AAGAB HIC1 ARL17B MUC1 HEMK2 CAPG IFIT1 WNT9B TPM3 RPL17 ELOF1 DRC11L FAF1 C1orf122 JTB AGAP3 KDM1B SERPINF2 HHIPL2 ANGPTL8 DCST1 RNF11 FAS GIMAP7 TGOLN2 SFR1
Column: 41525_2025_515_MOESM2_ESM.xlsx-ST14-Unnamed_2

Paper: PMC12480102 (part 1 of 2)
